Paper: PMC9309406
Gene lists read by software from the paper's tables and supplementary files (Rummagene). Names were converted to human gene symbols, whatever the organism studied; row order is not kept.

Column: mmc1.docx-0-Pg
Caption: Supplementary data 1
Genes (7): RPS13, RPS15, RPS16, RPS18, RPS19, RPS20, RPS21
